Paper: PMC13618840
Source: Rummagene, which extracts columns of genes from supplementary tables. Genes are given as human symbols even where the study used another organism, and not in the table's order.

Column: KEPI_A_2732477_SM2127.xlsx-Supplementary_Table_S5-Unnamed_1
Genes (171): ADARB2, ADGRD2, AFF2, ANO9, AQP11, ARHGAP6, B3GNT6, BCORL1, BHLHE23, BLTP2, CACNA1A, CACNA1I, CACNB2, CACNG2, CALB2, CARMIL2, CASZ1, CDH22, CEBPA, CELF5, CFLAR, CHAF1A, CHD7, CHRNA2, CHST11, CKS2, CLDN23, COL5A1, COL5A3, CRADD, CREB5, CRYL1, CSF3, CTDP1, DGKI, DLL1, DNAJC5, DOCK9, EBF4, EEF1A2, EGR3, ELK1, ENOX2, EPHX2, ERLIN2, ESM1, ETS1, EVI5L, EXD3, FANCC, FKBP6, FOXL3, FYN, GGT5, GMNC, GNG7, GRIN1, GRK1, GSE1, GSN, GSTO2, HMCN2, HSF2BP, IDS, IGF1R, IGH, IGSF1, IL4R, INPP5F, IRAK1, ITIH5, ITPK1, IZUMO4, JAKMIP3, JPH2, KCNH3, KCNJ18, KCNK15, KCTD1, KIF11, KIF26A, KIF6, KLB, KLK5, KLK9, LHPP, LIME1, LMO1, LRCOL1, LRRC2, LRRC9, MAFA, MAGIX, MAP3K8, MAPK1, MCF2L, MMP9, MPP1, MROH5, NCOR2, NFAM1, NFATC1, NHERF2, NLRP1, NOM1, NTRK3, OCSTAMP, OLFM2, OPCML, OR10AC1, OR4C16, OR6S1, PAWR, PHKA1, PLAC9, PLEKHF1, PLXNA4, PLXNC1, PPP1R2B, PRMT8, PTK2B, RAPGEF1, RBFOX3, RBM46, RET, RPL10, SDK1, SEPTIN9, SERHL2, SHISA7, SHROOM2, SIGLEC9, SIRPA, SIX3, SLC25A39, SLC28A3, SLC35F3, SMAD6, SMIM10L2A, SMOC2, SMUG1, SOSTDC1, SOX17, SPMAP2, TAF1, TAF4, TBCD, TCP11X2, TDRD9, TERT, TMEM132B, TMEM14C, TMEM18, TNS3, TRIM7, TRIM72, TTLL2, TTYH3, TUBB4A, UMODL1, UNC13C, UNC5B, UPB1, VSIG10, WWOX, ZACN, ZBTB32, ZNF154, ZNF331, ZNF831, ZXDA

Column: KEPI_A_2732477_SM2127.xlsx-Supplementary_Table_S6-Unnamed_1
Genes (26): APLN, BCOR, BLTP2, CACNA1I, CALB2, EBF4, FKBP6, IGSF1, ITIH5, KBTBD13, KCNH3, KCNJ18, KRABD1, LIME1, MAGIX, MROH5, NHERF2, OPCML, PCDHGA1, PRMT8, SDK1, SEPTIN9, TUBB4A, ZACN, ZNF331, ZXDA

Column: KEPI_A_2732477_SM2127.xlsx-Supplementary_Table_S7-Gene
Genes (62): ADARB2, AFF2, ARHGAP6, BCOR, BLCAP, C5orf58, CACNA1A, CASZ1, CEBPA, CFLAR, CHD7, CKS2, CREB5, CRYL1, CTDP1, DGKI, DLGAP2, DLL1, DOCK9, EBF4, ENOX2, ETS1, EVI5L, EXD3, FANCC, FYN, GLI3, GNAS, GNG7, GSN, HMCN2, IGF1R, ITPK1, JPH2, KCNQ1, KIF26A, LHPP, LIME1, MAGEL2, MAP3K8, MCF2L, MEST, NCOR2, NFATC1, NNAT, OPCML, PAWR, PCDHGA1, PEG3, PLAC9, PLXNC1, PTK2B, PTPRN2, SDK1, SMOC2, SVOPL, TAF1, TBCD, TNS3, TRAPPC9, TUBB4A, UPB1
